Gene lists read by software from the paper's tables and supplementary files (Rummagene). Names were converted to human gene symbols, whatever the organism studied; row order is not kept.

Genes (10): ERBB2 NUF2 GATA3 PBK ABHD2 FOXA1 LGALS4 VAV3 EVI2A ESR1
Column: 1471-2105-5-21.nxml--Gene_Name
Caption: 15 samples, the feature set (along with the associated weights) is listed in Table **3**  Feature set for a breast cancer clusterLGALS4ERBB2ESR1GATA3OSF-2EVI2AVAV3HS1-2NUF2RC20ORF1TOPKHNF3A

Paper: PMC385290
